Paper: PMC11213321
Source: Rummagene, which extracts columns of genes from supplementary tables. Genes are given as human symbols even where the study used another organism, and not in the table's order.

Column: pone.0304557.s002.pdf-1-RPL3
Genes (71): RPLP1 RPS28 RPL22 RPL24 RPL12 RPS16 RPS12 RPL13 RPL6 RPS8 RPS2 RPS25 MRPL19 RPLP2 RPL7A RPL15 RPL11 RPL14 RPL30 RPL39 RPL29 RPL38 RPL35 RPS11 RPL23 RPL4 RPS14 RPL19 RPL18A RPS6 RPS10 RPL10A RPL22L1 RPL10L RPL27 MRPL17 RPL31 RPL37A RPS23 MRPL18 RPL32 MRPL16 RPS29 RPSA RPL7 RPS15 RPS24 RPS13 MRPL9 RPS27A RPL5 RPL37 RPS3A MRPL2 RPL36A RPL21 RPL8 RPL35A RPS20 RPS4X RPL36 MRPL20 RPL23A RPS15A RPS3 RPS26 RPLP0 RPL26 RPL27A RPS17 RPL9

Column: pone.0304557.s002.pdf-3-PAK4
Genes (9): RASA4 RASAL2 TP53INP1 RRM2B TP53I11 TP53RK RPS19BP1 RASA1 SIVA1
